Paper: PMC11651669
Gene lists read by software from the paper's tables and supplementary files (Rummagene). Names were converted to human gene symbols, whatever the organism studied; row order is not kept.

Column: medinform-v12-e51219.nxml-Table_1-Number
Genes (5): PRB3, CLIC1, C6orf47, GPANK1, BAG6

Column: medinform-v12-e51219-s001.docx-0-Number
Genes (21): SUPT20H, POLR3E, POLR3H, C2, C3, PLAC8, POLR3G, C9, CKLF, C5, C12orf57, CNOT11, CD82, MIEN1, C7, C4A, POLR3F, BBS9, C6, TBL1XR1, NUCLEOLIN
